Paper: PMC11212282
Source: Rummagene, which extracts columns of genes from supplementary tables. Genes are given as human symbols even where the study used another organism, and not in the table's order.

Column: CAI2-3-e114.nxml-Table_1-Classification
Genes (5): HDAC3, HDAC8, HDAC5, ST6GALNAC4, HDAC2

Column: CAI2-3-e114.nxml-Table_1-Members
Genes (14): HDAC10, SIRT5, SIRT6, SIRT2, SIRT3, SIRT4, HDAC7, HDAC9, SIRT7, HDAC11, SIRT1, HDAC6, HDAC1, HDAC4
